Paper: PMC9114647
Source: Rummagene, which extracts columns of genes from supplementary tables. Genes are given as human symbols even where the study used another organism, and not in the table's order.

Column: Table_1.docx-0-Genes
Caption: datasets and then intersected, yielding 192 CD4+ Tconv-related genes ( Supplementary Figure 1 ; **Supplementary Table 1**)  Click here for additional data file
Genes (185): ACTB ACTG1 ACTN4 ADD3 ALDOA ANXA1 ANXA5 APOBEC3C APOBEC3G AQP3 ARID5B ARPC5 ATP5MC3 BATF BBLN BIRC3 BST2 BTG3 CALM3 CALR CARD16 CCDC50 CCL3 CCL4 CCL5 CCR7 CD2 CD27 CD40LG CD59 CD63 CD69 CD7 CD74 CD82 CD8A CD8B CFLAR CKLF CLIC1 CMC1 CORO1B COTL1 COX8A CST7 CTLA4 CTSC CTSD CTSW CXCL13 CXCR3 CXCR4 CXCR6 DBI DNPH1 DUSP1 DUSP2 DUSP4 DYNLL1 EED EEF1A1 EPSTI1 ETV7 EZR FABP5 FKBP1A FOS FOXP3 GALM GAPDH GATA3 GBP5 GNG5 GNLY GPR183 GSTP1 GZMA GZMB GZMH GZMK H2AZ1 H4C3 HAVCR2 HERPUD1 HLA-A HLA-B HLA-C HLA-DMA HLA-DPA1 HLA-DPB1 HLA-DQA1 HLA-DQB1 HLA-DRA HLA-DRB1 ICA1 ICOS ID2 IDH2 IFI27 IFNG IL2RB IL32 IL7R IRF1 ISG20 ITGAE ITM2A ITM2C JAKMIP1 JUN JUNB KLRB1 KLRD1 LAG3 LGALS1 LPAR6 LSP1 LTB LY6E LYST MAGEH1 MT-CO3 MT-ND1 MT2A MTHFD2 MYL6 NDFIP2 NFKBIA NKG7 NOSIP OASL PDCD1 PFN1 PGAM1 PHPT1 PKM PLAC8 PMAIP1 PRF1 PSME2 PTMS PTPN22 PTTG1 RAB27A RAN RASGRP2 RBPJ RGS1 RGS2 RIPOR2 RPS18 RPS6 RTKN2 RUNX3 SAMSN1 SH2D1A SH2D2A SIRPG SLA SLC25A3 SLC25A5 SNX9 SOD1 SRGN STMN1 SYTL3 TAP1 TBC1D4 TCF7 TIGIT TIMP1 TNFRSF18 TNFRSF1B TNFRSF4 TNFRSF9 TOX TPI1 TPT1 TUBA1A TXNIP TYMP UCP2 VDAC1 ZFP36L2 ZNF683
